Paper: PMC13743699
Source: Rummagene, which extracts columns of genes from supplementary tables. Genes are given as human symbols even where the study used another organism, and not in the table's order.

Column: 262_2026_4608_MOESM1_ESM.xlsx-Data_Availability-Longitudinal_sample_availability_by_assay_and_clinical_response
Genes (8): C12orf57, C2, C3, C4A, C5, C6, C7, C9
